Paper: PMC10360358
Source: Rummagene, which extracts columns of genes from supplementary tables. Genes are given as human symbols even where the study used another organism, and not in the table's order.

Column: 13073_2023_1201_MOESM4_ESM.xlsx-S4-Table_S4_Comparison_of_genomic_alteration_prevalence_at_BL_vs_PD_Fisher_s_exact_test_was_used_to_calculate_the_p-values_
Caption: Multiregion sequencing has revealed intra-tumoral and spatial heterogeneity of mutations in breast cancers [**4**]  Additional file 4. Table S4. Comparison of genomic alteration prevalence at BL vs. PD
Genes (11): BRCA1, BRCA2, ESR1, FGFR1, GATA3, KMT2C, MYC, PIK3CA, PTEN, RB1, TP53
